Paper: PMC6986540
Source: Rummagene, which extracts columns of genes from supplementary tables. Genes are given as human symbols even where the study used another organism, and not in the table's order.

Column: rmhp-13-55.nxml--Short_Names
Caption: of dose and only affect few people was reported (30.3% pharmacists vs 28.4 interns) (**Table 2**)  Comparison of Good Knowledge for Different Items Between Interns and Pharmacists in Saudi Arabia (n=315)Response (%)K1K2K3K4K5K6K7K8K9K10
Genes (7): KRT7, KRT9, KRT1, KRT3, KRT5, KRT10, KRT4
